Paper: PMC5791349
Source: Rummagene, which extracts columns of genes from supplementary tables. Genes are given as human symbols even where the study used another organism, and not in the table's order.

Column: fphys-09-00028.nxml--Gene
Caption: quantitative real-time polymerase chain reaction (qPCR) was conducted using SYBR Green on a Bio-Rad CFX**3**  Primers used for qPCRHBEGFFOXO3AIGF-1INSIG-1MAFbxMURF1MyostatinPDK4PGC-1αSIRT1VCP
Genes (7): FOXO3, HBEGF, VCP, PDK4, FBXO32, SIRT1, TRIM63
